Paper: PMC5007337
Source: Rummagene, which extracts columns of genes from supplementary tables. Genes are given as human symbols even where the study used another organism, and not in the table's order.

Column: DM2016-1987505.nxml--Unnamed_0
Caption: **Table 5**  Analysis of CTA expression in relation to clinicopathological featuresKU-CT-1+PLU1DKKLRGS22SSX4PLAC1MAGEA1CAGENY-ESO-1FBXO39LDHCCxorf48
Genes (10): PLAC1, CT55, MAGEA2, DDX43, RGS22, ARMC3, DDX53, SSX4, LDHC, CAGE1

Column: DM2016-1987505.nxml--Variable
Caption: **Table 5**  Analysis of CTA expression in relation to clinicopathological featuresKU-CT-1+PLU1DKKLRGS22SSX4PLAC1MAGEA1CAGENY-ESO-1FBXO39LDHCCxorf48
Genes (9): MAGEA3, LDHC, DDX53, DDX43, ARMC3, SSX4, CAGE1, CT55, RGS22

Column: DM2016-1987505.nxml--CTA
Caption: **Table 5**  Analysis of CTA expression in relation to clinicopathological featuresKU-CT-1+PLU1DKKLRGS22SSX4PLAC1MAGEA1CAGENY-ESO-1FBXO39LDHCCxorf48
Genes (9): RGS22, PLAC1, FBXO39, LDHC, KDM5B, MAGEA1, DDX53, ARMC3, SSX4
